Gene lists read by software from the paper's tables and supplementary files (Rummagene). Names were converted to human gene symbols, whatever the organism studied; row order is not kept.

Genes (12): ABCA1, GAPDH, CYP3A4, ABCB11, NR0B2, FABP1, CYP2B6, ABCG5, NAT2, SLC2A2, ACOX1, CYP7A1
Column: fphar-15-1488367.nxml-TABLE_1-Gene_human

Paper: PMC11608957
